Paper: PMC5400568
Source: Rummagene, which extracts columns of genes from supplementary tables. Genes are given as human symbols even where the study used another organism, and not in the table's order.

Column: oncotarget-08-21095.nxml--Up-regulated_mRNAs
Caption: in CRC samples relative to matched non-tumor controls. Among these, 763 were upregulated, whereas **2**  The top 10 up-regulated and down-regulated mRNAsGeneSymbolDRD5THEG5GUCA2BTMIGD1SYPL1MRPS18BNCR2SHISA8SORBS2GUCA2A
Genes (10): ADM, CLEC4E, CXCL5, CXCL8, KIAA0040, MMP10, MMP3, MMP7, PPBP, REG1A

Column: oncotarget-08-21095.nxml--Unnamed_2
Genes (9): DRD5, GUCA2A, GUCA2B, MRPS18B, NCR2, SHISA8, SORBS2, SYPL1, TMIGD1

Column: oncotarget-08-21095-s002.docx-0-mRNAs
Genes (6): CES1, EPAS1, GULP1, LTBP1, NR3C1, TMEM71
